Gene lists read by software from the paper's tables and supplementary files (Rummagene). Names were converted to human gene symbols, whatever the organism studied; row order is not kept.

Genes (42): ABCC1, ACHE, ADORA1, AKR1B1, ALOX15, ALOX5, AVPR2, CA1, CA3, CA7, CDK2, CYP19A1, DAPK1, DRD4, EGFR, F2, FLT3, GLO1, GPR35, GSK3B, HSD17B2, IGF1R, INSR, KDM4D, KDR, MAOA, MAPT, MMP13, MMP3, MPO, MYLK, NCOA2, NOX4, NR1H3, PIK3R1, PIM1, PLK1, PTK2, PYGL, SYK, TOP2A, XDH
Column: 41598_2024_79350_MOESM2_ESM.pdf-11-Gene

Genes (41): AKT1, ANTXR2, BACE1, BRAF, CA12, CA13, CA14, CA4, CA5A, CA6, CA9, CBR1, CELA1, CSNK2A1, DAO, ELAVL3, ESR2, FGR, FUT7, GRK6, HSPA1A, KDR, LYN, MAP3K8, MET, MPG, NQO1, NUAK1, PCSK7, PLK1, PLK4, POLH, POLI, PTGS2, PTPRS, SMAD3, SQLE, SYK, TLR2, TMIGD3, XDH
Column: 41598_2024_79350_MOESM2_ESM.pdf-14-Gene

Genes (35): ABCB1, ANTXR2, AR, CA2, CA3, DNMT1, DPP4, ELAVL3, ESR1, ESR2, FUT4, FUT7, GSK3B, HMOX1, KLK2, MAPK14, MAPT, MET, MMP12, NOS2, NQO1, PGAM1, PGD, PGF, PPARG, PRKCB, PRKCE, PRKCG, PRKCH, PTGS1, PTGS2, SQLE, ST3GAL3, TAS2R31, TERT
Column: 41598_2024_79350_MOESM2_ESM.pdf-18-Gene

Genes (40): AHR, AKR1C3, ALOX5, AR, BCL2, CA2, CDK1, CHRM1, COMT, CYP1A2, CYP3A4, ESR1, ESR2, F2, F7, FTO, G6PD, GSTM1, GSTM2, GSTP1, HMGB1, HMOX1, IGFBP1, INSR, JUN, LYN, MAPK8, MMP1, NOS2, NOS3, PPARG, PTGS1, PTGS2, SELE, SRD5A2, TNF, TPMT, TTR, VCAM1, XDH
Column: 41598_2024_79350_MOESM2_ESM.pdf-22-Target_Gene

Genes (41): ADORA3, ALOX5, CDC25A, CDC25B, CES2, CNR1, CYP19A1, ESR2, FABP1, FABP4, FABP5, FFAR1, GABRA6, HMGCR, HSD11B1, HSD11B2, LTB4R, LYZ, NCOA2, NR3C1, PGR, PLA2G1B, POLB, PPARA, PPARD, PRSS1, PTGDR2, PTGER1, PTGER2, PTGES, PTGIR, PTPN1, PTPN2, PTPN6, RORC, RXRB, SCD, SLC22A12, SRD5A2, TERT, TOP1
Column: 41598_2024_79350_MOESM2_ESM.pdf-26-Gene

Genes (43): ADORA1, ADRB2, AKR1B1, AKR1B10, AKR1C2, AKR1C3, AKR1C4, ALOX5, APP, CA1, CA12, CA13, CA14, CA2, CA3, CA4, CA5A, CA5B, CA6, CA7, CA9, CDK2, CXCL12, DPP4, EGFR, ELANE, ERBB2, ESR1, ESR2, FYN, LCK, LTA4H, MAOA, MAOB, MMP1, MMP2, MMP9, NOS3, NR0B2, PTPN1, SLC6A3, TLR4, TTR
Column: 41598_2024_79350_MOESM2_ESM.pdf-32-Gene

Genes (36): ABAT, ABCC1, ADORA1, AHCY, AKR1C1, AR, BCL2, CA2, CAT, CDK2, DPP4, ELAVL3, ESR1, ESR2, FASN, FUT4, FUT7, G6PD, GOT1, GSK3B, GSR, GSTP1, HMGCR, LDLR, MAPK1, MAPK14, MAPK3, NOS2, PGAM1, PGD, PPARG, PTGS1, PTGS2, SOAT1, SOD1, ST3GAL3
Column: 41598_2024_79350_MOESM2_ESM.pdf-35-Gene

Genes (43): ACHE, ADH1A, ADH1B, ADH1C, CA2, CAT, CBS, CDK2, DNPEP, DPP4, ENPEP, F2, FABP4, G6PD, HMGCR, INS, KLK2, LPL, LYZ, MPO, NCOA2, NOS2, NOS3, NTRK2, ODC1, OPRD1, PAM, PGAM1, PLAU, PLG, PON1, PPARA, PPARG, PRSS1, PRSS3, PTGS1, PTGS2, RXRA, SOAT1, SOD1, ST3GAL3, TERT, VEGFA
Column: 41598_2024_79350_MOESM2_ESM.pdf-37-Gene

Genes (28): ANTXR2, AR, B4GALT1, BACE1, CA2, ESR1, F2, FASN, FGF1, FGF2, FUT4, FUT7, G6PD, GLRA1, GLRA2, IL2, LGALS1, LGALS3, LGALS9, PGAM1, PGD, PTAFR, PTPN2, SLC6A3, SQLE, ST3GAL3, VDR, VEGFA
Column: 41598_2024_79350_MOESM2_ESM.pdf-40-Unnamed_1

Genes (41): ACACA, ALOX5, AR, BCL2, CCL2, CDK1, CTSD, CYP3A4, EGFR, ESR1, ESR2, F3, GJA1, GSK3B, IFNG, IL1B, IL6, INSR, JUN, MAPK1, MGAM, MMP1, MMP2, MPO, NOS2, NQO1, ODC1, PLAT, PLAU, PON1, PTGER3, PTGS1, PTGS2, SELE, SLC22A8, SOD1, THBD, TNF, TTR, VCAM1, XDH
Column: 41598_2024_79350_MOESM2_ESM.pdf-44-Gene

Genes (41): ABCB1, ABCG2, AKR1C1, AKR1C2, AKR1C3, AKR1C4, ALOX12, ALPI, ANTXR2, APEX1, CA13, CBR1, CBS, CCR4, CHRM3, CREB1, CYP1A1, CYP2C8, ELAVL1, ELAVL3, FASN, GPR35, KCND3, KDM4E, MAPT, MPG, MYLK, NMUR2, NOS2, NUAK1, OPRD1, P4HB, PGF, PKN1, PTGS1, PTPRS, RPS6KA3, SLC22A12, SNCA, ST6GAL1, SYK
Column: 41598_2024_79350_MOESM2_ESM.pdf-47-Gene

Genes (41): ADRA1B, ADRA1D, ADRB2, AR, CALM1, CCNA2, CDK2, CHEK1, CHRM1, CYP17A1, DHCR24, DPP4, ESR1, ESR2, F2, FLT1, GSK3B, HTR3A, IL2, KCNH2, MAPK14, MET, NCOA2, NOS3, NPC1L1, PDE3A, PFKFB3, PGR, PIM1, PPARG, PRSS1, PTAFR, PTGS2, RBP4, RXRA, S1PR1, S1PR3, S1PR4, S1PR5, SCN5A, STAT3
Column: 41598_2024_79350_MOESM2_ESM.pdf-48-Unnamed_1

Genes (42): ALDH1A2, ALDH2, ALDH9A1, ALDOB, ALG2, ALMS1, ALPK1, AMPD1, AMPD3, ANK1, ANKH, ANO5, ANO6, AOX1, AP5B1, APLN, APOA1, APOA4, APOA5, APOB, APOC3, APOE, APPL1, APRT, AR, ARID1B, ATG16L1, ATIC, ATM, B2M, B4GALT1, BABAM2, BAIAP2, BAZ1B, BCAS1, BCAS3, BCL2, BCL2L1, BDNF, BIRC5, BLK, BSCL2
Column: 41598_2024_79350_MOESM2_ESM.pdf-55-Gene

Genes (42): COL1A1, COMT, COX5A, CPT2, CRIP3, CRP, CSF1, CSF2, CSF3R, CSN1S1, CST3, CST9, CTSB, CXCL13, CXCL16, CXCL8, CXCR1, CXCR2, CYB5B, CYP11A1, CYP1A2, CYP21A2, CYP2B6, CYP2C19, CYP2C8, CYP2C9, CYP2D6, CYP2E1, CYP3A4, CYP4B1, DARS2, DBNDD1, DDRGK1, DGUOK, DLL1, DMAC1, DMP1, DNAJB11, DPEP1, DPP4, DRD5, ECHS1
Column: 41598_2024_79350_MOESM2_ESM.pdf-57-Gene

Genes (41): EDN1, EGF, EIF1AD, EN1, ENO3, ENTREP3, EPB42, EPO, ERCC6, ERCC8, ESR1, ESRRA, ETV5, F2, FABP1, FABP2, FAM13C, FAM53A, FASN, FBP1, FBXL14, FBXO22, FCGR3A, FCHO2, FDPS, FFAR2, FGF5, FGFR2, FHL3, FIP1L1, FNDC4, FOXA2, FOXP3, FTH1, FTL, FXYD2, FYN, G6PC1, G6PC2, G6PC3, G6PD
Column: 41598_2024_79350_MOESM2_ESM.pdf-58-Gene

Genes (41): GAA, GAD1, GAL, GATA1, GBE1, GCG, GCK, GCKR, GDA, GGT1, GHRL, GJB2, GLRA1, GLUD1, GNAS, GNB3, GPATCH8, GPHRA, GPI, GPN1, GPT, GRHPR, GSR, GSTP1, GTF3C2, GYG1, GYS1, GYS2, H1-2, H2AC1, H2AC4, H2AC6, H2AC7, H2BC1, H2BC5, H3C2, H3C4, H4C2, H4C5, HADH, HAVCR1
Column: 41598_2024_79350_MOESM2_ESM.pdf-59-Gene

Genes (42): IL1R1, IL1RAPL2, IL1RN, IL2, IL23R, IL2RA, IL33, IL37, IL4, IL6, IL6R, INHBC, INS, INS-IGF2, INSL6, INSR, ITGB2, JAK1, JAK2, JAK3, JAZF1, JUN, KAT5, KCNJ1, KCNJ11, KCNJ2, KCNQ1, KCNT1, KDR, KHK, KIF12, KL, KLF11, KLF2, KRTCAP2, KRTCAP3, KTN1, LCN2, LDHA, LDHD, LDLR, LEP
Column: 41598_2024_79350_MOESM2_ESM.pdf-61-Gene

Genes (40): NOS1, NOS2, NOS3, NPHP1, NPHP3, NPHP4, NPPA, NPPB, NQO1, NR1H3, NR1I2, NR1I3, NR2C2, NR3C2, NR5A2, NRBP1, NRXN2, NTRK2, NUDT17, NXPH4, OIT3, OPRD1, OTC, OTULIN, OVOL1, P2RX7, P2RY6, PAAF1, PAGR1, PANK2, PANX1, PAOX, PARP1, PAX2, PAX4, PDE1C, SLC17A1, SLC17A3, SLC22A7, SLC22A8
Column: 41598_2024_79350_MOESM2_ESM.pdf-64-Gene

Genes (13): TRPM2, TRPT1, TSC2, TTR, TUBB, TUBB1, TYMS, UBA5, UBE2Q2, UCP2, UFL1, UFM1, UGT1A1
Column: 41598_2024_79350_MOESM2_ESM.pdf-70-TRPA1

Genes (25): SLC22A12, UGT1A6, UGT1A8, UMOD, VCAM1, VDR, VEGFA, VIM, VSTM4, WDR1, WDR72, WNK1, XDH, XPNPEP3, ZFPL1, ZMYM6, ZNF512, ZNF513, ZNF518B, ZNF639, ZNF724, ZNF730, ZNRD2, ZPBP2, ZSCAN31
Column: 41598_2024_79350_MOESM2_ESM.pdf-71-Gene

Paper: PMC11555318
